Gene lists read by software from the paper's tables and supplementary files (Rummagene). Names were converted to human gene symbols, whatever the organism studied; row order is not kept.

Genes (45): ABCC4 AP1S1 APCDD1 CD36 CDKN2B CPT1A DHCR24 E2F2 ELANE EVC2 FKBP5 GABRR2 GAS6 GGT1 GPER1 GPR15 HBA1 HBA2 HP HRH2 HSD3B7 HSF4 IGSF9B IL2RA IMPA2 MAP3K6 MCEMP1 MMP14 MMP25 MMP9 MMRN1 MPO MTARC1 NIBAN1 NIBAN2 PLBD1 PTGFRN RAB6B RNASE2 S1PR3 SLC1A3 TMEM200A TPM4 TPRG1 VSIG10L
Column: DataSheet_1.docx-8-Gene_symbol
Caption: samples was conducted by density gradient centrifugation using Gradisol L reagent (Aqua-Med, Poland) (see **Supplementary Material**)  Click here for additional data file

Genes (52): ACADVL ALAS1 ANXA2 ATXN1 C1RL C1orf216 CAPG CASP2 CCR2 CD84 CDC42EP3 CDS2 CDYL2 CELSR3 CFL1 CLTCL1 CTDSP1 CYFIP1 DPYSL2 F5 GAPDH GYG1 IL17RA ITGAM ITGB1 LDHA LGALS1 LGALS3 MAP4 MAPK14 MYO1G NATD1 PGD PIAS3 PLA2G15 PLEK PLIN3 PPP4R1 PTGER2 RCBTB2 RRAS RRP12 SIRPA SLC36A1 SQLE SREBF2 STING1 STOM SYNE3 USP46 VDR WWP2
Column: DataSheet_1.docx-8-Gene_symbol_1
Caption: samples was conducted by density gradient centrifugation using Gradisol L reagent (Aqua-Med, Poland) (see **Supplementary Material**)  Click here for additional data file

Genes (43): ABCG1 ADAM12 ADGRA3 AEBP1 AK5 AMN B3GNT7 BACH2 CCR9 CD248 CLEC17A COBLL1 CR2 CREM DBNDD1 EDAR FBLN2 FCGBP GAL3ST4 GPR18 GRAPL IL31RA KLHL29 LTK MMP28 NKD1 NOG NR4A2 NRCAM PDE9A PLAG1 PTPRK SIK1 SLC16A10 SLC4A10 SLC7A8 SOBP SPIB STAP1 TMIGD2 TTC24 ZNF154 ZSCAN18
Column: DataSheet_1.docx-9-Gene_symbol
Caption: samples was conducted by density gradient centrifugation using Gradisol L reagent (Aqua-Med, Poland) (see **Supplementary Material**)  Click here for additional data file

Genes (48): ATM AUTS2 BCL11A CCDC171 CD7 DHRS3 EPPK1 FCMR FCRLA FLNB FOXO1 FOXP1 GPA33 GPRASP1 GRAP HIP1R IL18R1 IL18RAP KLHL3 KLRB1 LTBP3 MAN1C1 MS4A1 NAA16 OBSCN OPN3 PDE3B PDE4B PDE7A PITPNC1 PLXDC1 PMEPA1 PRAG1 RALGPS2 RETREG1 RING1 SATB1 SDK2 SLC12A2 TCF4 TIA1 TRABD2A TTN WHRN ZNF331 ZNF347 ZNF439 ZNF814
Column: DataSheet_1.docx-9-Gene_symbol_1
Caption: samples was conducted by density gradient centrifugation using Gradisol L reagent (Aqua-Med, Poland) (see **Supplementary Material**)  Click here for additional data file

Genes (13): AK5 CD248 CDS2 FBLN2 GGT1 NIBAN1 NOG NRCAM PDE7A SLC12A2 SLC16A10 SLC4A10 ZSCAN18
Column: DataSheet_1.docx-10-Gene
Caption: samples was conducted by density gradient centrifugation using Gradisol L reagent (Aqua-Med, Poland) (see **Supplementary Material**)  Click here for additional data file

Genes (11): AK5 CDS2 FBLN2 NIBAN1 NOG NRCAM PDE7A SLC12A2 SLC16A10 SLC4A10 ZSCAN18
Column: DataSheet_1.docx-12-Gene_symbol
Caption: samples was conducted by density gradient centrifugation using Gradisol L reagent (Aqua-Med, Poland) (see **Supplementary Material**)  Click here for additional data file

Paper: PMC6892359
